Paper: PMC7694389
Gene lists read by software from the paper's tables and supplementary files (Rummagene). Names were converted to human gene symbols, whatever the organism studied; row order is not kept.

Column: pathogens-09-00916.nxml--Gene_Name
Caption: significantly increased phosphorylation upon wild type US3 transfection compared to kinase inactive US3 transfection (**Table 2**)  Top 10 Phosphorylated proteins in US3 transfected cells compared to kinase negative US3 transfected cellsTSSC1RAB11FIP5TOMM70TESK2SZRD1DDX17LMNAPALMD
Genes (8): DDX17, EIPR1, LMNA, PALMD, RAB11FIP5, SZRD1, TESK2, TOMM70
